Gene lists read by software from the paper's tables and supplementary files (Rummagene). Names were converted to human gene symbols, whatever the organism studied; row order is not kept.

Genes (5): COL4A1, LIPA, COL4A2, FES, FLT1
Column: 41598_2017_Article_4433.nxml--Gene
Caption: 60 genes only. We identified one significant association with raised lesions for a variant (rs726**5**)  Top genes from gene-based analysis (CMC and SKAT) of low frequency and rare variants (MAF < 0.05) for CAD GWAS genesP-valueSORT1PHACTR1SMG6RASD1APOA5LPAL2VAMP5SLC22A5PCSK9FURIN

Genes (10): SCAF4, ULK2, VAX2, ZNF883, USP9X, ARMC8, ZBTB10, ZBTB16, MICALL2, PPEF2
Column: 41598_2017_Article_4433.nxml--CMC

Genes (9): TSKS, CDH11, SCAF4, LEKR1, VAX2, ZBTB10, ZNF883, PTPRA, PLLP
Column: 41598_2017_Article_4433.nxml--Unnamed_5

Genes (10): ABCG8, RASD1, PEMT, APOA5, WDR12, SH2B3, NBEAL1, SMG6, CXCL12, PCSK9
Column: 41598_2017_Article_4433.nxml--Unnamed_3

Genes (9): SMG6, PHACTR1, RASD1, SLC22A5, VAMP5, FURIN, APOA5, SORT1, PCSK9
Column: 41598_2017_Article_4433.nxml--Unnamed_7

Paper: PMC5481334
